Gene lists read by software from the paper's tables and supplementary files (Rummagene). Names were converted to human gene symbols, whatever the organism studied; row order is not kept.

Genes (7): PRLR LINGO2 ADAM12 NEDD4L RNLS CNBD1 DPP6
Column: 439_2013_Article_1369.pdf-4-Gene_locus; 439_2013_Article_1369.pdf-5-Gene_locus

Genes (555): TP63 VAX2 NME7 TOX3 LCP2 FA2H TSPAN2 EMCN SIGLEC14 PRKG1 NRP1 DNAH9 LCE3E NRG3 KLF6 PAX2 PLCG2 ARHGEF10L ANKRD29 NAV2 SGCZ MYLK4 NALF1 GKAP1 ARHGEF10 METTL24 THSD7B CLASP2 RNLS NCK2 PPFIBP2 PHOX2B ANOS1 BCL11B FOXP1 DNAAF11 MSI2 USP13 GABRG2 UNC5C AP1S3 ETNK2 FAM13A F5 GLB1 FGF14 CSMD2 ESRRG APC KDM4C PERP LDLRAD2 CPB1 PHF14 PPP2R2C IFNAR2 RIMS2 STAB2 GK5 TRPM1 TBCA TRIM47 LINGO2 SYTL3 ACSS2 FAT3 MC2R AGAP1 KIRREL3 TERB2 FYN ITPK1 CEMIP2 ZNF684 RGS3 ADGRB1 ARL15 LRRN4 MAST2 SVEP1 KCNMA1 VSIG8 FSTL5 PALD1 NDST4 CDC14A PRKCE MACROD2 PTPRG KCNU1 ADGRD2 BANK1 LRP8 DYSF KIF26B YWHAG ELL2 INPP4B RAX PARD3B MUSK PDCD1LG2 ATP11A CREM GALNT14 AIG1 TLR4 GPC6 RGS6 KIAA1549 NKAIN2 MYSM1 LIMCH1 KLHL13 FRMPD4 TNFRSF10C ADAMTS14 NR5A2 SYT1 PCSK2 CSDE1 RBMS2 ETV5 ASCL2 TRHDE EBF3 SPPL2A CCBE1 ZNF841 SOX5 ZNF407 GSTA3 GAP43 RAVER2 TGIF1 OPCML WFDC1 SHOC2 SLC19A3 ETV1 GFRA1 LRP2 HS3ST4 PIGK MBL2 ADORA3 PTPRD NCOR2 SMURF1 LCN9 KIAA1671 SRBD1 ADGRV1 ATP12A GNG7 PTN SGCG PEX14 NCOA7 IRF2BPL CHN1 CPED1 DLEU7 CSMD1 HSD17B11 TTC39B DOCK4 RAB7A FBXL17 SGK2 OTOF ACER3 EBF1 CPXCR1 EDIL3 SACS ROBO2 FBXW4 STARD13 VPS13B HDAC9 BTRC CFDP1 TRPM8 FOXK2 AFF2 NRP2 VWA3A CAPN6 SPOCK3 EEFSEC PHC1 LRP1 ARK2C NXN ADGRB3 VWF FOXP4 TCF20 PAPPA2 HECW1 LPP FGF6 SHISAL1 GALNT18 ABCC4 GRIA3 ZDHHC21 SLC35F3 DGKB TTC12 SF3B5 IMPG1 SPARCL1 RETREG1 SYN2 OTOA NLGN4X PALLD RASSF2 DERA NFIA MAP2K6 KLHL29 PARP11 SEMA4A KCNK9 SERPINI2 MRO NPSR1 HNF4G SCN11A CELF4 PDGFD ABCB11 NEBL NDFIP1 MCOLN2 PSMF1 CPPED1 MYO10 PEX1 FLI1 KCNAB1 OSBPL6 TG CNTNAP2 FGF2 DOCK1 GSDMC TRIB2 LHFPL6 PMS1 HS3ST2 DIAPH2 IRAG2 PROK1 ARHGAP26 ADAMTS3 RORA FRMD4A PCSK1 GSC SAMD12 GRIK4 GALNT16 PCDH15 EEPD1 ATP8B4 ELOVL2 LCA5 PDIK1L MDGA2 ZNF10 CPLANE1 ATP10D TM4SF20 AHNAK2 NAA30 CD2AP DACH1 ERCC4 SOHLH2 DPYD DMD ISX KCNIP1 RSPH1 FTO SNRPN SYNPO2 SKI ARMC3 JARID2 CTCFL CCND1 NXPH1 CLRN3 NEDD4L SLC8A3 TMC2 GPR158 C2CD2 PTPRK EXOC6B VWDE EPB41L3 ADAMTS20 WDR64 TMEM161B SEC14L3 TAF8 TNR ANKK1 CACNA2D3 CTNNA2 PHIP GPC5 HIF1A RAB3C ST8SIA2 DOCK8 WWOX MYO3B SCN5A GLIS3 GREM2 SLIT1 CTNNA3 RBM47 GLRA3 EPB41L4A SYTL4 PTPRZ1 AMPD3 DNM3 PKP1 CA10 GYPC CYB5A PID1 SGCD CCNY MYO3A CFAP43 PACRG RSU1 BCL2 DSCAML1 NTRK3 CPM PITPNB MAPK4 TMPRSS4 PKHD1 MCC TOGARAM1 ADGRA2 ADAMTSL1 MAGI1 PSMG2 CACNG2 ZBED4 HIVEP2 ABCA13 RUNX1 XRCC4 C10orf53 ELFN1 CNBD1 TMEM132D MMRN1 CDH12 SUCLG2 HORMAD2 EDEM2 KCNJ6 SLC35F4 L3MBTL3 BTBD9 DCLK1 CDH10 NCAM1 FRMD6 IMPACT GRM5 NWD2 CCSER1 CFAP58 ROCK2 PRDM9 CNTN5 ULK4 TRPM3 SPSB4 MED6 TNIK FAM114A1 ACADSB SERPINA12 SLC35D4 STAG1 MAGI2 KCNF1 NTRK2 RYR2 AFAP1L2 DMXL2 ABTB2 SERPINA2 SH3GL2 B3GNT6 AKR1D1 DYM GALNT17 ORC2 RBCK1 ZNF639 GNPDA1 CNBD2 PTPRM MTUS1 ADAMTS6 MUC4 ABCC6 CTPS2 PRKCQ ADAM12 OPRK1 GRHL1 PIK3C2G TRIM60 GRK5 LAIR2 KCTD16 GALNT13 ADAMTS18 PAX1 EXT1 PHYKPL RAB3B KCNIP4 TFAP2D SLC1A4 NELL1 TLR8 ZBBX NSL1 CDYL2 SLC15A5 MAML2 DPP6 ETV6 VIRMA LAMA1 ANO2 CASP8 COL27A1 PRICKLE2 A2ML1 ACO1 BOC IL15RA CAMK1D XRN1 MAP3K1 SLC5A12 SLIT3 GRIN2B MIDEAS AZI2 CHD2 PLA2G4D DSCAM CEP192 CCDC181 OTULINL TTK PRSS27 ST3GAL6 REXO1 PLCB1 GAS2 PPARG PLA2G2E KSR2 AKAP12 ERGIC1 PDE1C TGM3 XKR5 GRIP1 OTP EXOC4 ACACB YAE1 MACC1 KLHL32 ZBP1 CLVS1 AFG1L PRLR CYP19A1 DISC1 NRG1 BDNF UIMC1 ZBTB16 FHIT ZNF716 CTIF PRTFDC1 ADCY2 CACNA1A AGMO CNRIP1 ATXN2L MCM8 C1orf87 ABCG8 TET2 CDC42 TMEM131 TNFSF13B HEATR1 COL22A1 CLIC5 CNTNAP4 CDKL2 RNF44 ADGRD1 DPP10 BRINP3 PTPRT ALDH9A1 CTNND2 TGM6 MBD5 LTBP1 ABHD2 GRM7 RIC1 SPIRE1 ZNF275 RSRC1 MEGF11 OXTR PTPRN2 FAM171A1 COA8 PDE7B PELO MAP3K20 PRR23E RYR3
Column: 439_2013_1369_MOESM3_ESM.docx-0-Unnamed_3; 439_2013_1369_MOESM4_ESM.docx-0-Unnamed_3
Caption: Supplementary material 3 (DOCX 284 kb)

Paper: PMC3898362
